Paper: PMC5650304
Source: Rummagene, which extracts columns of genes from supplementary tables. Genes are given as human symbols even where the study used another organism, and not in the table's order.

Column: oncotarget-08-73826.nxml--Gene_symbol
Caption: prognostic feature. One random result of the Robust likelihood-based survival analysis was in Table **2**  Survival-associated gene signature screening using forward selectionNR1I2CST2LAMP5MMP7LGALSLCES1P1COL8A1FOXS1C1ORF198
Genes (7): COL8A1, CST2, FOXS1, LAMP5, LGALSL, MMP7, NR1I2
